Gene lists read by software from the paper's tables and supplementary files (Rummagene). Names were converted to human gene symbols, whatever the organism studied; row order is not kept.

Genes (370): ABRACL, ACSL3, ACTB, ACTG1, ADD3, ADGRG1, AKAP1, AKAP12, ANP32E, ANXA5, APC, APLP2, APOE, AQP4, ARL4C, ARL4D, ARL6IP6, ARX, ATP1A2, ATP1B2, ATP5F1D, ATP5F1E, ATP5IF1, ATP5ME, ATP5MJ, ATP5MK, ATP6AP2, ATP6V0E1, AUTS2, B2M, BAZ2B, BCAN, BCL11B, BNIP3, BSG, BTG1, C1orf122, CADM1, CADM2, CALD1, CALR, CANX, CBX5, CCDC88A, CCND2, CCNI2, CD81, CD99, CDCA7, CDH2, CELF4, CENPF, CETN2, CHD7, CHMP4B, CISD1, CITED2, CKS1B, CKS2, CLIC1, CLSTN1, CLU, CNN3, COMT, COPS9, CORO1C, COX6B1, COX6C, COX7B, COX7C, CXCR4, CYP2E1, DAD1, DCLK2, DCX, DCXR, DDR1, DLX1, DLX2, DLX5, DNAJB1, DNAJB11, DNAJB12, DNAJB14, DNAJC15, DNER, DNPH1, DPYSL3, DST, DZIP3, EDNRB, EGR1, EIF3J, ELAVL4, ELOB, EMC7, EPN2, FAM229B, FAM3C, FERMT2, FKBP2, FN1, FOS, FRMD4B, FUS, GAD2, GCSH, GET1, GJA1, GLCCI1, GLUD1, GLUL, GPM6B, GSTM3, GUK1, H1-0, H2AZ1, H2AZ2, H3-3A, HACD3, HAT1, HBG2, HDAC2, HEPN1, HES1, HES4, HLA-A, HLA-C, HMGB2, HMGB3, HMGN2, HNRNPA0, HNRNPA1, HNRNPDL, HNRNPH1, HNRNPK, HP1BP3, HSD17B12, HSP90B1, HSPA1A, HSPA1B, HSPA5, HSPB1, HSPE1, HSPH1, ID2, ID3, ID4, IDH1, IER2, IFI27L2, IFITM3, IFT25, IGFBP7, ITM2B, ITM2C, JAK1, JUN, JUNB, JUND, KLF7, KPNA2, LGALS1, LHX2, LRPAP1, LSAMP, LUZP2, MAGEH1, MARCKS, MCM7, MED17, MEST, METAP2, MFGE8, MGST1, MIF, MLF1, MOB3B, MOCS2, MORF4L1, MPC1, MSI2, MSRA, MT-CO2, MT-ND6, MT1E, MT2A, MT3, MTSS1, MYL12A, MYO10, NARS1, NCAN, NDN, NDRG2, NDUFA1, NDUFA3, NDUFB1, NDUFB2, NDUFC1, NDUFS5, NEDD4L, NEFL, NF1, NFIB, NKAIN4, NNAT, NOVA1, NPM1, NR2F2, NTRK2, NUCKS1, NUSAP1, OAT, OLA1, PAIP2, PCBP2, PCDH10, PCDH17, PCDH9, PCLO, PCNA, PCP4, PDCD10, PDE4DIP, PDIA3, PDIA6, PFN2, PGRMC1, PHGDH, PHYHIPL, PLPP3, PLS3, PMP2, PMP22, PNRC1, POLR2L, PON2, POU3F4, PPDPF, PREPL, PSAP, PSAT1, PSMA7, PTGDS, PTPN2, PTTG1, PTTG1IP, PTTG1IP2, QKI, RAC1, RAD21, RAMP1, RBM39, RBP1, RCN1, RDX, RHOA, RND3, ROMO1, RPL38, RPL39, RPS10, RPS11, RPS20, RPS28, RPS29, S100A16, S100A6, S100B, SACS, SARAF, SCD, SCG3, SCOC, SCRG1, SDCBP2, SELENOK, SELENOS, SELENOT, SELENOW, SEMA6A, SERBP1, SERPINE2, SESN3, SGMS1, SH3BGRL3, SIRT2, SLAIN1, SLC1A3, SLC22A17, SLC25A5, SLC25A6, SLC3A2, SLIRP, SMARCA5, SMC3, SMC4, SMIM30, SNRPB, SNX3, SON, SOX12, SOX2, SOX4, SOX6, SPARC, SPARCL1, SPATS2L, SPCS2, SPECC1, SPTBN1, SRI, SRSF3, SRSF6, SSR3, SYNE2, SYT11, TAOK3, TAX1BP1, TCEA1, TCEAL4, TCF7L2, TFDP2, TFPI, TIMP3, TJP1, TLE5, TMA7, TMBIM6, TMEM123, TMEM258, TMEM98, TMEM9B, TMPO, TMSB15A, TOMM7, TOP2A, TOX3, TPGS2, TPM1, TPT1, TSC22D4, TSPAN3, TSPAN7, TTC1, TTYH1, TUBA1B, TUBB4B, TUSC3, UBE2I, UBE2V1, UBL3, UBL5, UBXN4, UQCRB, UQCRQ, USP1, VEZF1, WDR11, WLS, WSB1, XPNPEP2, YWHAE, ZBTB20, ZEB1, ZFP36L1, ZFP36L2, ZNF704, ZRANB2
Column: au1c00393_si_002.xlsx-11_Gene_Markers_Structures-Unnamed_0
Caption: au1c00393_si_002.xlsx

Genes (482): ABRACL, ACAT2, ACSL3, ACTB, ACTG1, ADD3, ADGRG1, AK1, AKAP12, ANK3, ANP32E, ANXA5, AP1S2, AP2B1, APC, APLP2, APOE, APP, AQP4, ARL4C, ARL4D, ARL6IP5, ARL6IP6, ARPC5, ARPP21, ARX, ATAT1, ATP1A2, ATP1B2, ATP5F1D, ATP5F1E, ATP5IF1, ATP5ME, ATP5MJ, ATP5MK, ATP6AP2, ATP6V0E1, AUTS2, B2M, BASP1, BAZ2B, BCAN, BCL11B, BCL7A, BEX2, BEX5, BNIP3, BSG, BTG1, BTG2, C1QTNF4, C1orf122, CADM1, CADM2, CALD1, CALM1, CALR, CANX, CBX5, CCDC28B, CCDC88A, CCND2, CCNI, CD63, CD81, CD99, CDCA7, CDH2, CDK5R1, CELF2, CELF4, CENPF, CETN2, CHD3, CHD7, CHL1, CHMP4B, CISD1, CITED2, CKS1B, CKS2, CLIC1, CLSTN1, CLU, CNN3, COMT, COPS9, CORO1C, COX6B1, COX6C, COX7B, COX7C, CPE, CSRP2, CST3, CXADR, CXCR4, DAAM1, DAD1, DBI, DCLK2, DCX, DCXR, DDAH2, DDR1, DLX1, DLX2, DLX5, DNAJB1, DNAJC15, DNER, DNPH1, DOK5, DPYSL3, DST, DSTN, DZIP3, EDNRB, EEF1B2, EGR1, EIF1B, EIF3J, EIF4A2, ELAVL4, ELOB, EMC7, ENC1, EPN2, FABP5, FABP7, FAM229B, FAM3C, FDFT1, FERMT2, FHL1, FKBP2, FN1, FOS, FRMD4B, FUS, GAD2, GAP43, GCSH, GET1, GJA1, GLCCI1, GLUD1, GLUL, GPM6A, GPM6B, GRIA2, GSTM3, GUK1, H1-0, H2AZ1, H2AZ2, H3-3A, H4C3, HACD3, HAT1, HBG2, HDAC2, HEPN1, HES1, HES4, HES6, HLA-A, HLA-C, HMGB2, HMGB3, HMGCS1, HMGN2, HNRNPA0, HNRNPA1, HNRNPDL, HNRNPH1, HNRNPK, HP1BP3, HSD17B12, HSP90B1, HSPA1A, HSPA1B, HSPA5, HSPB1, HSPE1, HSPH1, ID2, ID3, ID4, IDH1, IDI1, IER2, IFI27L2, IFITM3, IGFBP2, IGFBP7, ITM2B, ITM2C, JAK1, JPT1, JUN, JUNB, JUND, KIF5C, KLF7, KPNA2, KTN1, LGALS1, LHX2, LIMCH1, LMO3, LRPAP1, LSAMP, LUZP2, LY6H, MAGEH1, MAPT, MARCKS, MARCKSL1, MCM7, MED17, MEF2C, MEIS2, MEST, METAP2, MFGE8, MGST1, MIF, MLF1, MLLT11, MLLT3, MOB3B, MOCS2, MORF4L1, MPC1, MSI2, MSMO1, MSRA, MT-ATP6, MT-CO1, MT-CO2, MT-CO3, MT-CYB, MT-ND1, MT-ND2, MT-ND3, MT-ND4, MT-ND4L, MT-ND5, MT-ND6, MT1E, MT2A, MT3, MTSS1, MYL12A, MYO10, MYT1L, MZT2B, NARS1, NCAN, NDN, NDRG2, NDUFA1, NDUFA3, NDUFAF2, NDUFB1, NDUFB2, NDUFC1, NDUFS5, NEDD4L, NEFL, NELL2, NEUROD2, NEUROD6, NF1, NFIB, NFIX, NICOL1, NKAIN4, NME1, NNAT, NOVA1, NPM1, NR2F2, NSG1, NTM, NTRK2, NUCKS1, NUSAP1, OAT, OCIAD2, OLA1, PAFAH1B3, PAIP2, PCBP2, PCDH10, PCDH17, PCDH9, PCLO, PCNA, PCP4, PCSK1N, PDCD10, PDE4DIP, PDIA3, PDIA6, PEG10, PFN2, PGRMC1, PHGDH, PHYHIPL, PLPP3, PLS3, PMP2, PNRC1, POLR2L, PON2, POU3F2, POU3F4, PPDPF, PPFIA2, PPP2R2B, PREPL, PRXL2A, PSAP, PSAT1, PSMA7, PTGDS, PTN, PTPRA, PTPRD, PTPRZ1, PTTG1, PTTG1IP, QKI, RAC1, RAD21, RAMP1, RBFOX2, RBM39, RBP1, RCN1, RDX, RHOA, RND3, ROBO2, ROMO1, RPL37, RPL38, RPL39, RPS10, RPS11, RPS18, RPS20, RPS28, RPS29, RTN1, S100A16, S100A6, S100B, SACS, SARAF, SAT1, SATB2, SCD, SCD5, SCG3, SCG5, SCOC, SCRG1, SDCBP, SEC62, SELENOK, SELENOS, SELENOT, SELENOW, SEMA6A, SERBP1, SERPINE2, SESN3, SH3BGRL3, SIRT2, SLA, SLAIN1, SLC1A3, SLC22A17, SLC25A5, SLC25A6, SLC3A2, SLIRP, SMARCA5, SMC3, SMC4, SMIM30, SMS, SNRPB, SNX3, SOBP, SON, SOX2, SOX4, SOX6, SPARC, SPARCL1, SPATS2L, SPCS2, SPECC1, SPTAN1, SPTBN1, SRGAP1, SRI, SRM, SRSF3, SRSF6, SSBP2, SSR3, STMN1, STMN2, STMN4, SYNE2, SYT1, SYT11, SYT4, TAGLN3, TAOK3, TAX1BP1, TBCB, TCEA1, TCEAL4, TCF7L2, TFDP2, TFPI, TIMP3, TJP1, TLE4, TLE5, TMA7, TMBIM6, TMEM123, TMEM258, TMEM98, TMEM9B, TMPO, TMSB15A, TOMM7, TOP2A, TOX3, TPGS2, TPM1, TPT1, TSC22D1, TSC22D4, TSPAN3, TSPAN7, TTC1, TTYH1, TUBA1A, TUBA1B, TUBB2A, TUBB4B, TUSC3, UBE2I, UBE2V1, UBL3, UBL5, UBXN4, UCHL1, UQCRB, UQCRQ, USP1, VEZF1, VIM, WLS, WSB1, YWHAE, ZBTB18, ZBTB20, ZEB1, ZFP36L1, ZFP36L2, ZNF704, ZRANB2
Column: au1c00393_si_002.xlsx-11_Gene_Markers_Structures-gene
Caption: au1c00393_si_002.xlsx

Paper: PMC8717369
